Paper: PMC4836920
Gene lists read by software from the paper's tables and supplementary files (Rummagene). Names were converted to human gene symbols, whatever the organism studied; row order is not kept.

Column: 1678-7757-jaos-24-2-0136.nxml--Groups
Caption: or without bleaching gel, the design determined ten experimental groups (G1-G10) as described in **Table 1**  Mean values of temperature variation, standard deviation, and statistical analysis comparison between groups (Tukey’s test)G1G2G3G4G5G6G7G8G9G10
Genes (6): BAG6 C6orf47 CLIC1 GPANK1 MSH5 PRB3
